Paper: PMC11759025
Gene lists read by software from the paper's tables and supplementary files (Rummagene). Names were converted to human gene symbols, whatever the organism studied; row order is not kept.

Column: NRR-20-2199.nxml-Table_2-Functional_protein
Genes (5): SIRT1, SIRT2, SIRT3, SIRT6, SIRT7
